Paper: PMC9516299
Gene lists read by software from the paper's tables and supplementary files (Rummagene). Names were converted to human gene symbols, whatever the organism studied; row order is not kept.

Column: lupus-2022-000763supp001.csv--Protein
Genes (100): NCK1 CXCL16 SLAMF6 DSCAM PRELP SOX2 CD300LF LAMA4 DKK1 VEGFD LAT2 CA2 CADM3 PROK1 ANGPTL7 TNFSF11 GHR ARSB FABP2 DLL1 SOX7 FUT8 SCARB2 KITLG FGF19 NTF4 CXCL14 CD28 GDF2 CD80 LILRB4 FGF17 CA8 CD86 TGM4 IGFBP3 FGF7 NCR3 SCO2 IL22 CXADR CCL23 CD163 NTF3 FCRLB CSPG4 CCL28 GALNT3 LAIR2 MBL2 VEGFA HTRA2 MEPE IL22RA2 CRISP2 TNFSF10 AR CD200 FGF4 GDF11 ALCAM TNFRSF11B MIA TPST2 BST1 ENTPD5 CD40LG BDNF ICOSLG DBH FGF16 DDR1 TNFSF13B GBA3 FAP JAML CES2 FLRT2 EDAR FCRL5 FOLR2 LILRB1 CCL7 FRZB ACVRL1 EDA SLITRK5 CD58 JAM3 TNFRSF11A TNFRSF13B LRRTM3 CLEC5A MMP13 EDIL3 TNFRSF21 NAAA TCN2 FABP4 C5
